Gene lists read by software from the paper's tables and supplementary files (Rummagene). Names were converted to human gene symbols, whatever the organism studied; row order is not kept.

Genes (21): NUF2 PRKACA BIRC5 PTGS2 NOS2 SOAT2 AHR CDKN1A ABAT GSTM1 CCNB1 CDK1 AHSA1 ICAM1 TOP2A ADRA2A RELA LDLR GSTM2 TOP1 CCNA2
Column: 13020_2022_Article_596.nxml--Shared_gene

Paper: PMC9013124
